Source: Rummagene, which extracts columns of genes from supplementary tables. Genes are given as human symbols even where the study used another organism, and not in the table's order.

Genes (25): ARID3A, BRCA1, CREB1, FOS, FOXC1, GATA2, GATA3, HOXA5, NFIC, NFKB1, NKX2-5, NKX3-2, NR2F1, PPARG, PRDM1, PRRX2, REL, RELA, SOX5, SREBF2, STAT1, STAT3, TFAP2A, USF2, YY1
Column: 12935_2025_3962_MOESM4_ESM.xlsx-08_TF_gene-Unnamed_2

Genes (111): ABCA13, ADM, AHNAK, AIF1, CCL3L1, CCL4, CCL4L2, CCR1, CD14, CD99, CDKN1C, CEACAM6, CFD, CMTM2, CST3, CTSB, CXCL16, CXCL3, CXCL8, CXCR4, CYBB, CYP1B1, DBI, DEFA3, DEFA4, EGR3, FCER1A, FCGR1A, FGL2, FGR, FOS, FOSB, FPR1, FTH1, G0S2, GBP1, GBP5, GPX1, GSTP1, H1-0, H1-10, HCAR2, HCK, HLA-DMA, HLA-DPA1, HLA-DPB1, HLA-DRA, HLA-DRB1, HSP90AB1, HSP90B1, ICAM1, IER3, IFI6, IFIT1, IFIT2, IFIT3, IFITM3, IL1B, IL1R2, IL3RA, IRF7, ISG15, JUN, KLF4, LCN2, LGALS1, LILRA1, LTF, LY6E, MT2A, NFKBIA, NICOL1, NINJ1, NR4A2, OLR1, PADI4, PGLYRP1, PI3, PLAUR, PRDX1, PRSS57, PRTN3, PSME2, RGL4, RNASE3, RPL14, RPL19, RPL23A, RPL5, S100A10, S100A12, S100A4, SAMHD1, SDF2L1, SERPING1, SGK1, SLPI, STAB1, TAGLN2, TIMP1, TPM4, TREM1, TSC22D3, TUBA1A, TUBA1B, TYMP, VNN2, XAF1, XBP1, ZFP36L1, ZFP36L2
Column: 12935_2025_3962_MOESM7_ESM.xlsx-01_all_markers-Supplementary_table_4_DEGs_in_Myelocyte; 12935_2025_3962_MOESM7_ESM.xlsx-02_markers-Unnamed_0

Genes (10): CST3, DEFA3, FTH1, G0S2, IFIT3, LY6E, NICOL1, PI3, S100A12, SLPI
Column: 12935_2025_3962_MOESM7_ESM.xlsx-03_dif_gene-Unnamed_0

Genes (26): CALR, CAMP, CD99, CFD, CLSPN, CRISP3, CST3, CST7, CTSG, DEFA3, ELANE, FTH1, G0S2, GPX1, IFIT3, KNL1, LTF, LY6E, MKI67, NICOL1, OLFM4, PI3, PRTN3, S100A12, SLPI, TIMP1
Column: 12935_2025_3962_MOESM11_ESM.xlsx-Sheet1-Supplementary_table_7_Ensembles_of_differential_genes_in_differential_cells

Genes (140): ADA, AHNAK, ANKRD18A, ANLN, ASF1B, ASPM, ATAD2, AZU1, BPI, BTG1, BTG2, CA2, CALR, CAMP, CCL5, CD99, CDC25B, CDC6, CEACAM3, CENPF, CENPK, CENPU, CEP55, CFD, CITED2, CLC, CLSPN, CLU, CMTM2, COTL1, CRISP3, CST3, CST7, CTSG, CXCL2, CXCL8, DEFA3, DEFA4, DUSP1, DUT, ELANE, EREG, FCER1G, FCGR3B, FOSB, FPR1, G0S2, GCA, GPX1, H1-0, H1-2, H1-3, H4C3, HLA-DMA, HLA-DPA1, HLA-DRB1, HMGB1, HMGB2, HP, HSP90B1, HSPA5, HSPB1, IER2, IFI6, JAG1, JAML, JUN, KIF11, KIF14, KIF15, KIF2C, KLF4, KNL1, LCN2, LDHB, LGALS1, LTC4S, LTF, LY6E, MKI67, MMP8, MMP9, MPO, MYC, NICOL1, NME1, NPW, NXF3, OLFM4, OLR1, PCLAF, PKMYT1, PLBD1, PLEK, PPIB, PRDX1, PRSS21, PRSS57, PRTN3, PTGER4, PTTG1, RETN, RGS2, RNASE2, RPL32, RPL9, RPLP0, RPS24, RPS6, RRM1, RRM2, RSL1D1, S100A10, S100A12, SAT1, SGO1, SGO2, SLPI, SMC2, SOX4, SPC25, SRGN, SSR4, STAB1, STMN1, TACSTD2, TCN1, TFF3, TIMP1, TK1, TMPO, TNF, TOP2A, TPM4, TPSB2, TSC22D3, TUBA1A, TYMS, VNN2, YBX3
Column: 12935_2025_3962_MOESM12_ESM.xlsx-01_all_markers-Supplementary_table_5_DEGs_in_Pro-_myelocytes; 12935_2025_3962_MOESM12_ESM.xlsx-02_markers-Unnamed_0

Genes (17): CALR, CAMP, CD99, CFD, CLSPN, CRISP3, CST3, CST7, CTSG, ELANE, GPX1, KNL1, LTF, MKI67, OLFM4, PRTN3, TIMP1
Column: 12935_2025_3962_MOESM12_ESM.xlsx-03_dif_gene-Unnamed_0

Genes (36): CRISP3, CXCR4, CYBB, DNASE1L3, FOS, GATA2, GDF11, HBD, HLA-DPA1, HLA-DRB1, HOPX, IER2, IGSF6, JUN, KRT18, LCN2, LTC4S, LTF, LYZ, MS4A6A, MZB1, NICOL1, PDLIM1, PF4, PGLYRP1, POLR1F, RETN, RHEX, RNASE1, RNASE6, S100A10, SAMHD1, SAT1, SLC40A1, SMIM24, SOX4
Column: 12935_2025_3962_MOESM14_ESM.xlsx-01_all_markers-Supplementary_table_6_DEGs_in_CMP; 12935_2025_3962_MOESM14_ESM.xlsx-02_markers-Unnamed_0

Genes (18): CALR, CAMP, CD99, CFD, CLSPN, CRISP3, CST3, CST7, CTSG, DEFA3, ELANE, FTH1, IFIT3, KNL1, LTF, PI3, PRTN3, S100A12
Column: 12935_2025_3962_MOESM15_ESM.xlsx-network-node1

Genes (13): CST3, CTSG, DEFA3, ELANE, LTF, LY6E, MKI67, OLFM4, PI3, PRTN3, S100A12, SLPI, TIMP1
Column: 12935_2025_3962_MOESM15_ESM.xlsx-network-node2

Genes (23): CALR, CAMP, CD99, CFD, CLSPN, CRISP3, CST3, CST7, CTSG, DEFA3, ELANE, FTH1, IFIT3, KNL1, LTF, LY6E, MKI67, OLFM4, PI3, PRTN3, S100A12, SLPI, TIMP1
Column: 12935_2025_3962_MOESM15_ESM.xlsx-cytohubba-Supplementary_table_10_Results_of_calculating_gene_node_scores_in_PPI_networks_using_ten_topological_algorithms_in_Cytohubba

Paper: PMC12495717
